Source: Rummagene, which extracts columns of genes from supplementary tables. Genes are given as human symbols even where the study used another organism, and not in the table's order.

Genes (5): F12, F8, F5, F10, ATP5PF
Column: sensors-24-05898.nxml-Table_2-Function

Paper: PMC11435975
